Paper: PMC9602295
Source: Rummagene, which extracts columns of genes from supplementary tables. Genes are given as human symbols even where the study used another organism, and not in the table's order.

Column: genes-13-01846.nxml--Proteins
Caption: necessary to dress a comprehensive picture of how the different players organize each other. **Table 1**  List of repair proteins for which the physical nature of foci formed upon DSB was studied. For each protein, we precisely list which criteria were used to confirm or reject the LLPS model. The sign “-“ indicates that the criteria was not testedSSBRPA1Rad52PARP-1FUSEWSTAF1553BP1p53
Genes (6): EWSR1, FUS, PARP1, RPA1, SSB, TAF15
